Gene lists read by software from the paper's tables and supplementary files (Rummagene). Names were converted to human gene symbols, whatever the organism studied; row order is not kept.

Genes (48): AR, BACH1, CEBPA, CEBPB, CREB1, CTCF, E2F1, E2F4, EGR1, ELK1, ESR1, ETS1, ETS2, FOS, FOXM1, FOXO1, FOXO3, FOXP1, GATA2, GATA3, HIF1A, HNF4A, IRF1, JUN, MITF, MYC, NFIC, NFKB1, POU2F1, PPARA, PPARG, PRDM14, RARA, RELA, SMAD3, SP1, SP3, SPI1, STAT1, STAT2, STAT3, TFAP2A, TP53, USF1, USF2, WT1, YY1, ZNF263
Column: Table_8.XLSX-cgga_tf_activities_anova_res-Tag
Caption: Click here for additional data file

Genes (33): CEBPA, CEBPB, CREB1, EGR1, ELK1, ESR1, ETS1, ETS2, FOS, FOXO3, FOXP1, GATA2, HIF1A, IRF1, JUN, MITF, NFKB1, POU2F1, PPARG, RARA, RELA, SMAD3, SP1, SP3, SPI1, STAT1, STAT3, TFAP2A, TP53, USF1, USF2, WT1, ZNF263
Column: Table_2.XLSX-all_tf_degs_sig-dat
Caption: Click here for additional data file

Genes (52): AR, BACH1, CEBPA, CEBPB, CREB1, CTCF, E2F1, E2F4, EGR1, ELK1, ESR1, ETS1, ETS2, FOS, FOXA1, FOXM1, FOXO1, FOXO3, FOXP1, GATA2, GATA3, HIF1A, HNF1A, HNF4A, IRF1, JUN, MITF, MYB, MYC, NFIC, NFKB1, POU2F1, PPARA, PPARG, PRDM14, RARA, RELA, SMAD3, SMAD4, SP1, SP3, SPI1, STAT1, STAT2, STAT3, TFAP2A, TP53, USF1, USF2, WT1, YY1, ZNF263
Column: Table_13.XLSX-tcga_tf_activities_anova_res-Tag
Caption: Click here for additional data file

Paper: PMC9299378
